Paper: PMC3760195
Source: Rummagene, which extracts columns of genes from supplementary tables. Genes are given as human symbols even where the study used another organism, and not in the table's order.

Column: v1.xml-Table_2-Genesymbol
Genes (28): A2M, AGT, AMBP, APCS, APOA2, APOA4, APOC1, AZGP1, BTD, C7, C9, CA1, CD14, FGA, GC, GSN, HBB, IGFALS, ITIH3, LRG1, LUM, ORM1, PGLYRP2, PLG, SERPINA1, SERPINA3, SERPINA6, SERPIND1
